Paper: PMC12629940
Gene lists read by software from the paper's tables and supplementary files (Rummagene). Names were converted to human gene symbols, whatever the organism studied; row order is not kept.

Column: Table1.docx-1-Protein
Genes (10): GPATCH4, NPNT, ITGB2, VCAN, TRIM36, LMAN2, SFRP2, CTHRC1, CXCL10, STRBP
